Paper: PMC7694343
Source: Rummagene, which extracts columns of genes from supplementary tables. Genes are given as human symbols even where the study used another organism, and not in the table's order.

Column: 12864_2020_7269_MOESM4_ESM.xlsx-N_parkeri_vs_B_tibetanus-Unnamed_1
Caption: convergent and parallel sites and other detailed information is provided in Additional file Table **S3**  Additional file 4: Table S3. Detailed results from Zhang and Kumar’s test of dataset 1. Six pairwise comparisons are conducted and all sites and genes experiencing convergent and parallel evolution are listed
Genes (11): CBR1, EEF1E1, EIF4A3, EMC3, GLUL, MPV17L2, RPL5, SRM, STARD10, SULT6B1, TMBIM6

Column: 12864_2020_7269_MOESM4_ESM.xlsx-N_parkeri_vs_B_tibetanus-Unnamed_2
Genes (12): CBR1, EEF1E1, EIF4A3, EMC3, GLUL, GSTT1, MPV17L2, RPL5, SRM, STARD10, SULT6B1, TMBIM6

Column: 12864_2020_7269_MOESM4_ESM.xlsx-B_tibetanus_vs_S_boulengeri-Unnamed_1; 12864_2020_7269_MOESM4_ESM.xlsx-B_tibetanus_vs_S_boulengeri-Unnamed_2
Genes (13): ALDH1A1, ANXA3, ANXA5, CST3, ECH1, EEF1E1, GLUL, HS3ST1, HSP90AA1, IKZF5, METTL21C, RPLP0, STARD10

Column: 12864_2020_7269_MOESM4_ESM.xlsx-R_kukunoris_vs_N_parkeri-Unnamed_1; 12864_2020_7269_MOESM4_ESM.xlsx-R_kukunoris_vs_N_parkeri-Unnamed_2
Genes (6): HSP90AA1, LDLRAP1, LYZ, RDH16, SULT6B1, TMEM238

Column: 12864_2020_7269_MOESM4_ESM.xlsx-N_parkeri_vs_S_boulengeri-Unnamed_1
Genes (30): ABCE1, ALPL, ANKRD13C, ANXA5, BCO2, CCT8, DNAJA1, EIF5B, FUNDC1, GLUL, HSP90AA1, KDELR2, LPGAT1, LRPPRC, METTL9, MFSD6L, MIX23, NCK2, NMD3, PPIL2, PSMB7, PTP4A3, RDH16, RPS2, SPPL3, SSRP1, TACC3, TMEM185A, TMEM238, UTP25

Column: 12864_2020_7269_MOESM4_ESM.xlsx-N_parkeri_vs_S_boulengeri-Unnamed_2
Genes (30): ABCE1, ALPL, ANKRD13C, ANXA5, BCO2, CCT8, DNAJA1, EIF5B, FUNDC1, GLUL, HSP90AA1, KDELR2, LPGAT1, LRPPRC, METTL9, MFSD6L, MIX23, NCK2, NMD3, PPIL2, PSMB7, PTP4A3, RDH16, RPS19, RPS2, SPPL3, SSRP1, TACC3, TMEM238, UTP25

Column: 12864_2020_7269_MOESM4_ESM.xlsx-R_kukunoris_vs_S_boulengeri-Unnamed_1; 12864_2020_7269_MOESM4_ESM.xlsx-R_kukunoris_vs_S_boulengeri-Unnamed_2
Genes (6): EIF2S3, HSP90AA1, IKZF5, SLC71A1, TMEM238, ZFYVE1

Column: 12864_2020_7269_MOESM7_ESM.xlsx-工作表_1_-_sp13_hyphy_meme_converg-Unnamed_1
Caption: under positive selection from the 57 convergent genes (p < 0.05; Additional file Table **S6**)  Additional file 7: Table S6. List of amino acid sites that were subjected to positive selection
Genes (20): ALDH1A1, ANXA5, BCO2, CCT8, CST3, ECH1, EEF1E1, EIF2S3, EIF5B, EMC3, HSP90AA1, LRPPRC, PSMB7, RPS2, SSRP1, SULT6B1, TACC3, TM9SF2, TMEM185A, UTP25

Column: 12864_2020_7269_MOESM7_ESM.xlsx-工作表_1_-_sp13_hyphy_meme_converg-Unnamed_2
Caption: under positive selection from the 57 convergent genes (p < 0.05; Additional file Table **S6**)  Additional file 7: Table S6. List of amino acid sites that were subjected to positive selection
Genes (21): ALDH1A1, ANXA5, BCO2, CCT8, CST3, ECH1, EEF1E1, EIF2S3, EIF5B, EMC3, GSTT1, HSP90AA1, LRPPRC, PSMB7, RPS19, RPS2, SSRP1, SULT6B1, TACC3, TM9SF2, UTP25

Column: 12864_2020_7269_MOESM6_ESM.xlsx-highfrog_fast_p_sign_trans_id_r-Unnamed_1
Caption: and 233 genes (strict) remained on the list after FDR adjustment (Additional file Table **S5**)  Additional file 6: Table S5. List of genes experiencing fast evolution (FEGs)
Genes (281): ABCE1, ACAD9, ADAM10, ADARB1, ADPRH, ADSS1, AIP, ALDH8A1, ANKRD13C, ANKRD45, ANXA3, AP3S1, APOA4, APRT, ARIH1, ARRDC3, ASB6, ATF5, ATP5F1A, ATP5PO, ATP6V1G1, ATP6V1H, B3GALT2, BORCS5, BPNT2, BYSL, C1orf50, CALR, CAND1, CAPN7, CCDC124, CCNT2, CDC34, CFDP1, CGNL1, CHMP1B, CHMP2A, CHMP4B, CLPP, CNN2, CNOT2, COPG1, COPS3, COPS7B, CRIP3, CRYL1, CRYZ, CTSZ, CYP1A1, CZIB, DDX23, DNAJC3, DNAJC7, DPH5, DPM1, DRG2, DUSP23, DUSP6, EEF1AKMT1, EHHADH, EIF2S1, EIF2S3, EIF4A3, EIF4EBP2, EIF5B, ELOVL2, ERGIC2, ERP44, EXOSC3, EXT1, FAM20B, FAM3C, FAR1, FBXO33, FEN1, FH, FKBP10, FKBP8, FNTA, FTSJ3, FUNDC1, GAMT, GANAB, GCLC, GDE1, GET3, GGH, GIPC1, GLRX3, GLRX5, GORAB, GORASP2, GPC4, GPD1, GTF2E2, GTPBP4, HAGH, HDAC1, HECTD3, HES1, HIGD1A, HINT1, HSD17B14, HSDL2, HSP90AA1, HSPA5, HSPA9, HSPD1, IDH3A, ISOC1, KCNJ8, KDELR2, KLHL28, KMT5A, KRR1, KYAT3, KYNU, LATS1, LDLRAP1, LETMD1, LGMN, LMAN1, LMNA, LPGAT1, LRPAP1, LRPPRC, LTC4S, LYRM7, LYSMD2, MAPK12, MED10, MED7, METRNL, METTL16, METTL9, MFSD6L, MGME1, MIEN1, MIPEP, MIX23, MKRN1, MOB2, MPV17L2, MRPL14, MRPL23, MRPL44, MRPS15, MRPS30, MRPS9, MTG2, MTIF3, MVD, NAA15, NANS, NAPEPLD, NCK2, NDUFA9, NFE2L3, NFIL3, NMD3, NOCT, NOP14, NUDCD1, NXN, OTOP2, OTUD6B, PAFAH1B1, PBX1, PDIA3, PEBP1, PELI2, PFKFB1, PHAX, PIK3C2A, PIK3R1, PIN1, POLR1C, POLR1D, POMP, PPID, PPM1A, PPP1R3C, PREP, PRKCB, PRPF40A, PSAT1, PSMA7, PSMB7, PSMC1, PSMC3, PSMC6, PSMD11, PSMD2, PSMD6, PTDSS2, PTP4A3, PTPMT1, PTTG1IP, RAB12, RAB21, RACGAP1, RANGAP1, RAP2A, RCN1, RETREG3, REXO2, REXO4, RHOG, RIOK2, RMDN1, RNASEH2A, RND1, RNF103, RNF139, RNLS, RPL10A, RPL26, RPL27, RPN2, RPS10, RPS12, RPS14, RPS3, RPS4X, RUVBL2, SAMM50, SCRN3, SENP8, SERINC1, SH3BP5, SLC19A1, SLC25A38, SLC38A12, SLU7, SMARCAL1, SPPL3, SPRY1, SPTBN1, SQOR, SRM, SSRP1, STK17A, STT3A, SUGP1, SYF2, SYNCRIP, TACC3, TAF1D, TAF6L, TCEANC2, TIPRL, TMED9, TMEM185A, TMEM248, TMEM33, TMEM35B, TMEM39A, TMEM69, TMT1A, TNNC1, TRAPPC12, TRAPPC8, TRMT2A, TUBG1, TUBGCP4, UBE3A, UFC1, UQCRC2, UTP25, VCL, VPS25, WDR37, WDR45B, WNT11, XAB2, XPO1, YEATS4, YIPF4, YWHAG, ZBTB1, ZFPL1

Column: 12864_2020_7269_MOESM6_ESM.xlsx-highfrog_fast_p_sign_trans_id_r-Unnamed_2
Caption: and 233 genes (strict) remained on the list after FDR adjustment (Additional file Table **S5**)  Additional file 6: Table S5. List of genes experiencing fast evolution (FEGs)
Genes (290): ABCE1, ACAD9, ADAM10, ADARB1, ADPRH, ADSS1, AGPAT1, AIP, ALDH8A1, ANKRD13C, ANKRD45, ANXA3, AP3S1, APOA4, APRT, ARIH1, ARRDC3, ASB6, ATF5, ATP5F1A, ATP5PO, ATP6V1G1, ATP6V1H, B3GALT2, BORCS5, BPNT2, BYSL, C1orf50, CALR, CAND1, CAPN7, CCDC124, CCNT2, CDC34, CETN2, CFDP1, CGNL1, CHMP1B, CHMP2A, CHMP4B, CLPP, CNN2, CNOT2, COPG1, COPS3, COPS7B, CRIP3, CRYL1, CRYZ, CTSZ, CYP1A1, CZIB, DDX23, DNAJC28, DNAJC3, DNAJC7, DPH5, DPM1, DRG2, DUSP23, DUSP6, EEF1AKMT1, EHHADH, EIF2S1, EIF2S3, EIF4A3, EIF4EBP2, EIF5B, ELOVL2, ERGIC2, ERP44, EXOSC3, EXT1, FAM20B, FAM3C, FAR1, FBXO33, FEN1, FH, FKBP10, FKBP8, FMR1, FNTA, FTSJ3, FUNDC1, GAMT, GANAB, GCLC, GDE1, GET3, GGH, GIPC1, GLRX3, GLRX5, GORAB, GORASP2, GPC4, GPD1, GTF2E2, GTPBP4, HAGH, HDAC1, HECTD3, HES1, HIGD1A, HINT1, HSD17B14, HSDL2, HSP90AA1, HSPA5, HSPA9, HSPD1, IDH3A, ISOC1, KCNJ8, KDELR2, KLHL28, KMT5A, KRR1, KYAT3, KYNU, LATS1, LDLRAP1, LETMD1, LGMN, LMAN1, LMNA, LPGAT1, LRPAP1, LRPPRC, LTC4S, LYRM7, LYSMD2, MAPK12, MED10, MED7, METRNL, METTL16, METTL9, MFSD6L, MGME1, MIEN1, MIPEP, MIX23, MKRN1, MOB2, MPV17L2, MRPL14, MRPL23, MRPL44, MRPS15, MRPS30, MRPS9, MTG2, MTIF3, MVD, NAA15, NANS, NAPEPLD, NCK2, NDUFA9, NFE2L3, NFIL3, NMD3, NOCT, NOP14, NUDCD1, NXN, OTOP2, OTUD6B, PAFAH1B1, PBX1, PDIA3, PEBP1, PELI2, PFKFB1, PHAX, PIK3C2A, PIK3R1, PIN1, POLR1C, POLR1D, POMP, PPID, PPM1A, PPP1R3C, PREP, PRKCB, PRPF31, PRPF40A, PSAT1, PSMA7, PSMB7, PSMC1, PSMC3, PSMC6, PSMD11, PSMD2, PSMD6, PTDSS2, PTP4A3, PTPMT1, PTTG1IP, RAB12, RAB21, RABAC1, RACGAP1, RANGAP1, RAP2A, RCN1, RETREG3, REXO2, REXO4, RGN, RHOG, RIOK2, RMDN1, RNASEH2A, RND1, RNF103, RNF139, RNLS, RPL10A, RPL26, RPL27, RPN2, RPS10, RPS12, RPS14, RPS3, RPS4X, RUVBL2, SAMM50, SCNM1, SCRN3, SENP8, SERINC1, SH3BP5, SLC19A1, SLC25A38, SLC38A12, SLU7, SMARCAL1, SPPL3, SPRY1, SPTBN1, SQOR, SRM, SSRP1, STK17A, STT3A, SUGP1, SYF2, SYNCRIP, TACC3, TAF1D, TAF6L, TCEANC2, TIPRL, TMED9, TMEM248, TMEM33, TMEM35B, TMEM39A, TMEM69, TMT1A, TNNC1, TRAPPC12, TRAPPC8, TRMT2A, TUBG1, TUBGCP4, UBE3A, UFC1, UQCRC2, UTP25, VCL, VPS25, WDR37, WDR45, WDR45B, WDR46, WNT11, XAB2, XPO1, YEATS4, YIPF4, YWHAG, ZBTB1, ZFPL1

Column: 12864_2020_7269_MOESM5_ESM.xlsx-highfrog_PSG_p_sign_trans_id_rm-Unnamed_1
Caption: identified 27 genes as potential PSGs (relaxed) within the high-elevation anurans (Additional file Table **S4**)  Additional file 5: Table S4. List of genes that were subjected to positive selection (PSGs)
Genes (27): ADPRH, BCO2, CCNG1, CCT5, CHMP1B, CNOT2, COPS7B, CYP1A1, CYP46A1, DNAJC1, EIF2S3, EIF5B, HSPA5, IKZF5, LYZ, MIX23, PSMC1, RAP2A, RUVBL2, SAT1, SGCG, SOD3, TACC3, TAF6L, TMEM185A, TMEM69, XPO1

Column: 12864_2020_7269_MOESM5_ESM.xlsx-highfrog_PSG_p_sign_trans_id_rm-Unnamed_2
Genes (26): ADPRH, BCO2, CCNG1, CCT5, CHMP1B, CNOT2, COPS7B, CYP1A1, CYP46A1, DNAJC1, EIF2S3, EIF5B, HSPA5, IKZF5, LYZ, MIX23, PSMC1, RAP2A, RUVBL2, SAT1, SGCG, SOD3, TACC3, TAF6L, TMEM69, XPO1
